Paper: PMC4862203
Gene lists read by software from the paper's tables and supplementary files (Rummagene). Names were converted to human gene symbols, whatever the organism studied; row order is not kept.

Column: 13058_2016_710_MOESM2_ESM.xlsx-Clinseq_TG_Gene-ENSEMBL_Gene_ID
Genes (422): AARS1 AASS ABHD14A ACYP2 ADA ADGRB3 ADGRG1 ADPRM AGO2 AK3 ALG3 ANKAR ANKRD29 ANLN APH1B AQP7 ARHGAP11A ARHGAP6 ARHGEF39 ARRB1 ASF1B ASPM ATAD5 AURKA AURKB BANF1 BBS12 BBS5 BEND3 BFSP1 BIRC5 BLM BMP2K BMPR1B BTD BUB1 BUB1B BYSL CA4 CBX2 CBX7 CCDC32 CCHCR1 CCNA2 CCNB1 CCNB2 CCNE2 CCNF CCT6A CDC20 CDC25C CDC45 CDC6 CDC7 CDCA2 CDCA3 CDCA5 CDCA8 CDK1 CDK16 CDKN3 CDS2 CENPA CENPE CENPF CENPI CENPN CEP126 CEP162 CEP250 CEP55 CFAP410 CFAP69 CFAP97 CFDP1 CHAC1 CHAD CHEK1 CHKA CHST10 CIP2A CIT CKAP2L CKAP5 CLSPN CRIM1 CSE1L CTC1 CTCFL CTSD CWF19L2 CXADR CYB5D1 CYB5D2 CYP4A11 CYP4V2 DBN1 DBP DCAF13 DCDC1 DDIAS DEPDC1 DEPDC1B DERL1 DHFR DHODH DIAPH3 DLEC1 DLGAP5 DMGDH DNA2 DNAH7 DNAI4 DNMT3B DOK1 DPP3 DRC12 DRC3 DSCC1 DSN1 DTL E2F1 E2F2 E2F8 ECT2 EIF6 ELF1 EMC2 ENY2 EPC2 EPCAM EPHX2 ERCC6L ESPL1 ESRP1 EXO1 EZH2 FAM111B FAM171B FAM47E FANCA FANCD2 FANCI FBXL3 FBXO8 FEZ2 FGF20 FIGNL1 FMO5 FOXD3 FOXM1 GABARAP GAS2L3 GEN1 GGCT GINS1 GINS4 GLCE GLRB GLUD1 GLYATL1 GMNN GNG7 GPR19 GSG1L GTSE1 H1-5 H2AC13 H2BC15 HACL1 HDC HELLS HIVEP1 HJURP HMGB3 HMMR HNRNPAB HOXB13 HOXC11 HPR HPSE HSP90AA1 IFITM1 IGSF21 IGSF22 INAVA INCENP INPP5K IQGAP3 IRF7 ITM2B IZUMO4 JAZF1 JPT1 KBTBD3 KCNA4 KCTD5 KHDRBS2 KIF11 KIF12 KIF13B KIF14 KIF15 KIF17 KIF18A KIF18B KIF20A KIF20B KIF23 KIF2C KIF4A KIF5C KIFC1 KLHDC1 KLHL41 KNL1 KNSTRN KNTC1 KRT80 LARP1 LEMD2 LIPT1 LMNB1 LRRC43 LYPD6 MAB21L3 MAD2L1 MARS1 MASTL MCEE MCM10 MCM2 MED31 MELK METTL25 MEX3A MGAM MICU2 MKI67 MRPL50 MTBP MTDH MTFR1 MTFR2 MTMR10 MTURN MXD4 MYBL2 N4BP2L2 NCAPD2 NCAPG NCAPH NEK2 NEMP1 NHLH2 NIBAN1 NOLC1 NR4A2 NSD2 NSMCE2 NUDCD1 NUSAP1 ODAD2 OIP5 OR10A5 OR2G2 OR4C12 OR4P4 ORC6 P2RY12 PABPC1 PACC1 PACSIN3 PARPBP PBK PCLAF PDCD11 PDE11A PDLIM5 PDZRN3 PER1 PGM2L1 PHF20L1 PIEZO2 PINK1 PIR PITX1 PKIB PKMYT1 PLD2 PLEKHS1 PLK1 POC1A POLQ POLR3GL POR PPFIA3 PPP1R3B PRC1 PRDM5 PRRT1 PSMD7 PTTG1 RAB5IF RACGAP1 RAD51 RAD51AP1 RAD54B RAD54L RALA RALY RECQL4 RIBC2 RIPK3 RMI2 RP9 RRM2 RSAD2 RUMY1 SAC3D1 SACK1D SAMD8 SAPCD2 SCN2B SCP2 SCRN2 SDS SERP2 SGO1 SGO2 SHMT2 SIK3 SKA1 SKA3 SLC16A11 SLC19A1 SLC22A11 SLC22A4 SLC25A12 SLC26A5 SLC35A2 SLC35D2 SLC38A11 SLC38A7 SLC68A1 SLC7A4 SMC1A SMC1B SNX25 SPAG5 SPATA7 SPC24 SPC25 SPDL1 SPTBN2 SQLE SRPK1 STEAP2 STIL STK3 STMN1 STX8 SVIP TACC3 TAF2 TCF23 TEX26 TGIF2 TICRR TIMELESS TIMP4 TMEM107 TMEM232 TMEM59 TMEM65 TMEM91 TMPO TNPO1 TOM1L2 TONSL TOP2A TOP6BL TOR1AIP1 TPX2 TRH TRIP13 TRMO TROAP TSPYL1 TTI1 TTK TTLL12 TUBA1C TUBA3D TUBB UBE2C UBE2S UBE2T UFSP2 USP33 VARS1 VILL VMA22 VPS11 VSIG2 WDHD1 WNT16 XPA XPOT YWHAZ ZKSCAN7 ZNF230 ZNF439 ZNF483 ZNF510 ZNF596 ZNF599 ZNF671 ZNF695 ZNF706 ZNF846 ZWINT

Column: 13058_2016_710_MOESM2_ESM.xlsx-TCGA_TG_Gene-ENSEMBL_Gene_ID
Genes (96): AARS1 ARHGEF38 AURKA AURKB BBOF1 BBS5 BLM C1orf167 CABCOCO1 CACNA1D CACNA1G CBX2 CCDC158 CCNF CCT5 CDC45 CDCA5 CDK1 CENPE CENPI CENPN CEP55 CIPC CIRBP CKAP2L CMC2 DCDC1 DLX2 DNAJC5B DRC3 E2F1 E2F8 ESPL1 GREB1L GSTZ1 GTF2IRD2 GTSE1 HMMR IGFALS KIF13B KIF4A LRRN3 MALRD1 MARCHF8 MARS1 MKI67 MR1 MTFR2 MYBL2 NCAM2 NCAPG NCAPH NEK10 NOSTRIN NTN4 NUP93 ORC6 PARP3 PEBP4 PGK1 PGR PHYHD1 PLK1 PSMD7 RACGAP1 RCVRN RFWD3 RLN2 RRM2 SGO1 SKA3 SLA2 SLC25A21 SLC7A5 SPAG5 SPATA4 SPATA6L SPATA7 TFF1 TMEM215 TOP2A TPX2 TRAM1L1 TRMO TRMT9B TROAP TUBA1B UBE2C UFD1 WDR93 XPA XPOT YWHAZ ZNF214 ZNF540 ZNF843

Column: 13058_2016_710_MOESM2_ESM.xlsx-Clinseq_SC_Gene_M-ENSEMBL_Gene_ID
Genes (286): ACADM ACTN2 ACTR5 ADORA2A ADPRM AGFG2 AK3 AMER2 ANGPTL5 ARL4C ASPM ASTL ATPAF1 AUH BBLN BEND3 BIRC5 BMPR1B BUB1 BUB1B C18orf54 C1orf185 C8B CACNG8 CAND1 CBLL1 CBX2 CCDC150 CCDC32 CCNA2 CCNB1 CCNB2 CCNP CD55 CDC14A CDC45 CDCA3 CDK1 CDK16 CDK20 CDKN3 CENPE CENPF CENPI CENPW CEP55 CFAP69 CFAP97 CFDP1 CHADL CIP2A CIT CKAP2L CLDN22 CLEC9A CLYBL CMA1 COQ4 CPT2 CRIM1 CSTF3 CYB5D2 CYP4A11 CYP7A1 DCDC1 DDAH1 DENND4C DEPDC1 DHFR DKKL1 DLGAP5 DMGDH DNA2 DNAI4 DPP3 DSN1 DTL E2F8 EBP ECT2 EFCAB14 EFCC1 EML3 EPCAM EPS15 ERCC6L ERVV-1 ESPL1 EXD3 EXO1 FAAH FAM47E-STBD1 FANCD2 FANCD2OS FANCI FBXO25 FGF20 FGF22 FGFR2 FIGN FMN1 FOLH1 FOXM1 FPGS GGCT GINS1 GLRB GNA14 GNAS GOLGA8G GPM6A GSG1L GTF2A1 GTF2IRD2 GTSE1 GYS1 H3C15 HACD2 HDAC6 HDHD2 HELLS HIPK4 HMGCL HOXB13 HOXC11 HPR HSPBP1 HUNK HYKK IPPK IQCH KIF11 KIF14 KIF18A KIF20A KIF23 KIF4A KIFC1 LEP LIG1 LIPE LMAN1L LMNB1 LNP1 LRRC9 LUZP4 MAGEB18 MAN1B1 MARCHF4 MASTL MBOAT1 MCM10 MCM2 METTL6 MEX3A MKI67 MLXIPL MMP10 MPHOSPH6 MRPL50 MTCL2 MTMR10 MUC6 MYBL2 MYL6 MYO1B MYOZ2 NCAPH NCKIPSD NCR3LG1 NEIL2 NEK2 NEK4 NETO2 NEUROD4 NEUROG2 NIBAN1 NPIPA9 NSD2 NUSAP1 OLIG1 OPN3 OSBP2 OTOGL PADI3 PCM1 PGM2L1 PHF11 PHF6 PKMYT1 PLCG1 PLD2 PLEKHS1 PMP2 PMPCB PNRC2 POLQ PRC1 PTGR3 PTK7 PTTG1 QNG1 QPRT RAB19 RAB39B RABEP1 RACGAP1 RASA4 RASL10A RHBG RINL RIPK4 RPS4Y1 RRM2 SACK1D SAG SCRN2 SDR42E2 SETSIP SGO1 SIM2 SLC16A11 SLC22A4 SLC26A5 SLC35G5 SLC6A19 SLC7A4 SMAD4 SMN2 SOX11 SPAG5 SPINK1 SPRR3 STMN1 SVIP SYNJ2BP-COX16 SYPL1 TAB2 TACC3 TCAP TEAD2 THBS4 THOC5 TICRR TLCD1 TMCC1 TMEM107 TMEM81 TNMD TNPO1 TPX2 TRH TRIM4 TRMO TRMT10B TROAP TTC38 TTK TTL TTLL11 TUBB UBE2C UBE2S UBE2T UBXN10 USP33 VIPR2 WDHD1 WDR1 WDR74 WNT16 WNT7B XPA ZCWPW1 ZFP3 ZFP82 ZNF429 ZNF483 ZNF493 ZNF510 ZNF563 ZNF596 ZNF662 ZNRF1 ZSCAN1 ZWINT

Column: 13058_2016_710_MOESM2_ESM.xlsx-Clinseq_SC_Gene_N-ENSEMBL_Gene_ID
Genes (443): ABCC1 ABHD14A-ACY1 ABITRAM ACE ACTR1B ADARB2 ADH1A ADIG ADPRM AGT AGXT2 AHSP ALG11 ALPG ANGPTL5 ANGPTL7 ANKRD12 ARMCX5 ARMH3 ASIC1 ASIC3 ASMTL ASPM ATOH1 B4GALT7 BMP4 BNIP3L BOLA2B BPIFB1 BRD10 BRI3BP BRINP2 BUB1B C11orf42 C11orf58 C1orf185 C20orf202 C4orf17 CAP2 CASQ1 CBLL1 CCDC134 CCNB1 CCNB2 CCNF CCNP CDC14A CDCA5 CDH17 CDK1 CDK5R1 CDRT15 CELA2A CELSR2 CENPF CENPU CFHR4 CHAD CHKA CISD1 CIT CKAP5 CLCN2 CLCN7 CLEC18A CRIM1 CRISP1 CST4 CST5 CXADR CYBC1 CYP1A1 CYP20A1 CYP4F22 CZIB DAO DBN1 DERL2 DHRS12 DHX29 DOK1 DSCAM DSP DUXA DYDC2 EBAG9 ECT2L EFCAB3 ELFN2 ELMO3 ELOVL5 EMC2 EMX1 ENPP7 EPCAM ERCC5 ESPL1 ESRP1 EXTL1 EYA1 FAM167B FAM178B FAM180B FAM228A FAM9A FBXL3 FGFR2 FIG4 FLRT1 FOXD3 FOXG1 FSD1L FUT3 FYB2 FYRD1 FZD3 GADD45G GADL1 GAGE10 GBP6 GBX1 GCFC2 GCK GCM2 GFRAL GGCT GGTLC1 GKN1 GKN2 GLOD4 GLUD1 GMDS GOLGA8M GOLGA8S GPALPP1 GPHB5 GPR21 GPX2 GPX5 GRAPL GRPR GSG1L GSR GTF2H1 GTPBP6 GUSB H1-5 H2AC13 H2BC13 HAPLN4 HAS3 HCN3 HDHD2 HELLS HIGD1A HMGB3 HMX3 HOXB1 HPR HSF2BP HSPA1A IDO2 IFITM1 IGSF21 IL13 IL22 ILKAP INPP5K INTS12 IQGAP3 IRF7 ISCA1 ITGA2 ITGAD IYD JAKMIP2 JPT1 JUND KCNH4 KCNN1 KDM4D KDM5D KHDC1 KHK KIF11 KIF12 KIF14 KIF17 KIF1B KIF20A KIF23 KIF4A KRABD1 KRT25 KRT36 KRTAP21-2 LEKR1 LEUTX LIPF LIPT1 LMNB1 LRRC19 LRRC28 LRRC39 LRRC9 LYG2 MAGEB18 MAMSTR MAN2B2 MAPK10 MASTL MAZ MC1R MDH1B MED11 MED31 MED4 MEX3A MICU2 MID2 MIF4GD MKI67 MLYCD MPPED1 MRGPRX3 MRGPRX4 MRM3 MRPL57 MSH4 MT1H MT1HL1 MTERF4 MUC5AC MUC7 MYF6 MYO16 MYOC N4BP2L2 NBPF3 NDUFA5 NEK2 NEUROD4 NHLH1 NIBAN1 NKAIN1 NKIRAS1 NLGN4Y NNAT NOXO1 NPM3 NRL NUPR2 NUSAP1 NUTM2B OARD1 OPRPN OR10G4 OR10G8 OR10G9 OR10J5 OR1L4 OR1L6 OR1Q1 OR2J3 OR3A1 OR4F15 OR4F21 OR52W1 OR6B3 OR7E24 OSGEP OXCT2 PABPC1 PADI3 PAOX PAQR9 PAXIP1 PBK PCDHA13 PCLAF PDE11A PEA15 PER2 PIAS2 PICALM PITX1 PKHD1 PKIB PKMYT1 PLA2G10 PLAAT1 PLCG1 PLGRKT PLK1 PMPCB PNMA2 PNRC2 POLH POLR3GL POU3F1 PPAN-P2RY11 PPP1R10 PPP1R15A PPP1R3B PRB3 PRG4 PRL PRMT3 PRPH PRR19 PRRT1 PRSS35 PRTG PXN PXT1 RAB29 RAB38 RAB4B RAC3 RAD21 RAD54B RALGPS1 RALYL RAPSN RBM20 RBM24 RBP5 RDH5 RFX2 RHBDD1 RMND1 RPF1 RPLP0 RRAS RRM1 RSPO2 RTKN2 RUSC1 S100A2 SAC3D1 SAPCD2 SBK1 SCO1 SCP2 SCP2D1 SDC1 SDS SEC14L2 SENP6 SEPTIN10 SERF1A SERPIND1 SETD9 SFTA2 SGCG SHISA9 SHLD2 SKP2 SLC15A4 SLC19A1 SLC19A3 SLC22A2 SLC25A16 SLC2A4RG SLC35G3 SLC35G5 SLC68A1 SLC9A5 SMR3B SMTNL1 SNN SNX9 SOX1 SP7 SPA17 SPMIP7 SPOCK3 SPRYD7 SPTBN2 SRI SSTR5 STN1 STUM SULT2A1 SVIP TAS1R1 TCAF1 TCAF2 TCEAL3 TDRD5 TDRD6 TEX26 TEX47 TGM7 TMEM132B TMEM202 TMEM229A TMEM231 TMEM267 TNP2 TOR1B TPX2 TREML1 TRH TRIP12 TRIP13 TSPAN19 TSPO2 TTLL12 TXNDC2 UBE2C UBQLN4 UGT3A2 UPF3A USP16 VANGL1 VARS2 VPS37B VPS54 VSIG2 WDFY2 WDR25 WTAP XPA ZBTB24 ZNF114 ZNF160 ZNF215 ZNF230 ZNF266 ZNF287 ZNF322 ZNF331 ZNF596 ZNF599 ZNF648 ZNF662 ZNF671 ZNF695 ZNF750 ZNF761 ZNF784 ZNF98

Column: 13058_2016_710_MOESM2_ESM.xlsx-Clinseq_SC_Gene_T-ENSEMBL_Gene_ID
Genes (895): AASS ABCG8 ABHD14A ABHD14A-ACY1 ABHD14B ABO ABR ACE ACOT12 ACSM1 ACYP2 ADAM29 ADAMTS12 ADARB1 ADCYAP1 ADGRB3 ADGRG4 ADH4 ADIG ADORA2A ADPRHL1 ADPRM ADRA1A ADRA2C ADRB1 AFF2 AFP AGA AGBL3 AK1 AK3 AK5 AK7 ALG6 ANKRD24 ANKRD29 ANKRD37 ANO1 ANO4 ANO5 ANPEP ANXA11 APAF1 APC2 APLP2 ARHGAP11A ARID5A ARMH3 ARSA ARSD ARSF ARSG ASF1B ASGR1 ASPM ATAD2 ATAD3B ATAD5 ATP1A4 ATP5ME ATP6V1C1 AURKA B9D1 BANF1 BARD1 BARHL2 BBS12 BBS5 BCHE BCL2L2-PABPN1 BCO1 BET1 BIVM-ERCC5 BLM BMP4 BPGM BUB1 BUB1B BUD31 C11orf42 C11orf52 C18orf54 C1QTNF9 C1orf52 C20orf202 C4BPB CA11 CA4 CACNA1G CACNB2 CACNG8 CADPS CAPN8 CARTPT CASP2 CASQ1 CATSPERE CBLN2 CCDC150 CCDC81 CCN3 CCNA2 CCNB1 CCNB2 CCNE2 CCNF CCNG1 CD22 CD300LF CDC14B CDC20 CDC42EP3 CDC45 CDC6 CDC7 CDCA2 CDCA3 CDCA5 CDH17 CDHR3 CDK1 CDK2 CDK20 CDKN3 CDON CDRT4 CDX1 CELA1 CEMP1 CEND1 CENPA CENPE CENPF CENPH CENPI CENPK CENPM CENPW CEP112 CEP152 CEP55 CEP70 CES4A CFAP157 CFAP206 CFAP410 CFAP52 CFAP53 CFAP57 CFAP68 CFAP92 CFAP97 CFHR4 CHAC1 CHD3 CHEK1 CHKA CHML CHRNA3 CIMAP1A CIMIP4 CIMIP6 CIMIP7 CIP2A CIRBP CIT CKAP2 CKAP2L CKAP5 CLCN3 CLDN22 CLRN1 CLSPN CMA1 CNGA4 CNNM3 COL28A1 COMMD2 CRIM1 CRISP1 CRISP3 CROT CRTC2 CRYBB2 CS CSF2 CTC1 CTCFL CTNNA3 CTSO CUEDC2 CWF19L1 CYB5D1 CYB5D2 CYP2C8 CYP4A11 CYP4F2 DAXX DBF4 DCAF8 DCDC1 DCLRE1B DEPDC1 DEPDC1B DERL1 DERL2 DEUP1 DHX40 DIAPH3 DIP2B DLEC1 DLGAP1 DLGAP2 DLGAP5 DLX5 DMRT3 DNA2 DNAAF1 DNAH12 DNAH7 DNAH8 DNALI1 DOP1A DPEP3 DPM3 DPP3 DPP7 DRAP1 DRC12 DRC3 DTNA DTNBP1 DUXA DYDC1 DYDC2 E2F2 E2F8 ECT2 EDEM1 EIF2B1 EMC10 EMC2 ENKUR ENOPH1 ENOSF1 ENTREP2 ENY2 EPB41L4B EPS8L3 ERCC6L ERICH3 ERN1 ERVV-2 ESCO2 ESPL1 EXOC1 EZH2 F2R FAAP24 FADD FAM117A FAM163B FAM171B FAM47A FAM47E FAM81B FAM91A1 FANCD2 FANCD2OS FANCI FBXL8 FBXO9 FERD3L FGD3 FGF10 FGF14 FGF18 FLRT1 FMN2 FMO5 FOXD3 FOXD4L5 FOXI1 FOXM1 FOXO6 FREM2 FRMPD1 FSCN2 FSHR FYCO1 GAB4 GAD1 GADL1 GALC GALNT15 GALNT6 GALR2 GARIN5B GAS2L3 GASK1A GCM1 GDF3 GHRHR GINS1 GKAP1 GLA GLRB GLS2 GLYATL1 GMPR GNG13 GNG8 GOLGA8R GOSR1 GOT1 GPM6A GPR101 GPR26 GPX3 GRIK1 GRIK2 GSG1L GSPT2 GTF2A1 GTF2E1 GTF2IRD2 GTSE1 H1-5 H2AC11 H2AC13 H2AP H2BC11 H2BC15 H3C4 HABP2 HABP4 HARBI1 HDC HEATR6 HELLS HEMGN HEPACAM2 HEPN1 HIGD1A HJURP HLF HMMR HNRNPAB HOPX HOXA6 HOXA7 HOXA9 HOXB13 HOXC10 HOXC11 HOXC13 HOXC4 HOXC9 HPGD HPR HPSE HS3ST3A1 HSD17B14 HTR1A HTR1F HTR5A IBTK IDNK IER3 IFITM1 IFNA13 IFNAR2-IL10RB IFT74 IGSF8 IL12B IL17RB IL19 IL24 IL31RA IL4 IL7 INCA1 ING4 INSRR IP6K1 IQCB1 IQCJ ITGAD IZUMO1 KBTBD13 KCNA4 KCNH4 KCNK16 KCNK17 KCNU1 KCNV1 KCTD18 KDM5D KHDC1 KIF11 KIF14 KIF15 KIF18B KIF20A KIF20B KIF23 KIF2C KIF4A KIFC1 KLF17 KLHL1 KLHL41 KLK1 KLRC2 KLRC3 KMT2B KMT5B KNG1 KNL1 KNTC1 KRAS KRT12 KRT80 LARP1B LBX1 LCE1F LCE2D LDLRAD2 LEMD2 LIAT1 LIPT1 LMNB1 LMOD3 LRP2BP LRRC20 LRRC37A3 LRRC39 LRRC43 LRRC61 LRRTM3 LSM8 LURAP1L LYG1 LYPD6 MAB21L2 MAB21L3 MAB21L4 MAD2L2 MAN2C1 MAP10 MAP2K4 MC1R MCEE MCM10 MCM2 MDFIC MED24 MED30 MEGF10 MEIS1 MELK MFSD6L MGAM MGST2 MIEN1 MINDY4 MKI67 MMADHC MNX1 MPHOSPH9 MPPED1 MROH8 MRPL11 MRPL42 MRPL50 MRPL57 MRPS30 MS4A15 MSL1 MTBP MTERF1 MTFR2 MTRFR MTURN MUC7 MYBL2 MYBPC1 MYBPH MYF6 MYH13 MYO1C MYO3B NAA35 NACA2 NCAM1 NCAPD2 NCAPG NCAPG2 NCAPH NCKIPSD NDST2 NDUFC2-KCTD14 NDUFS5 NDUFV2 NEK2 NELL1 NFIX NFU1 NHLH2 NIBAN1 NKAIN1 NLRX1 NMNAT2 NOBOX NOG NOXA1 NPIPA5 NPTX2 NPY2R NRSN1 NSRP1 NTSR1 NUCB2 NUDT4 NUSAP1 NXPH1 OBP2A ODAD2 ODAD3 OIP5 OPN1MW2 OPN4 OR10G4 OR10G8 OR10G9 OR10J5 OR1A2 OR2B11 OR2G2 OR2K2 OR2M3 OR2M4 OR2M5 OR4C11 OR4C12 OR52E4 OR5AK2 OR5B3 OR5P2 OSCP1 OXCT2 P3R3URF PACRG PAGE1 PAK2 PAPSS2 PARP2 PARPBP PAX3 PBK PCDH9 PCDHA12 PCDHA2 PCDHA3 PCDHB12 PCDHB13 PCDHB9 PCDHGA1 PCDHGA11 PCDHGA2 PCDHGA3 PCDHGB4 PCDHGC4 PCLAF PCSK6 PDS5A PDZRN4 PERM1 PEX19 PFDN6 PGA3 PHACTR3 PHF6 PHF7 PHTF2 PHYHIPL PIANP PIEZO2 PIF1 PIGV PIH1D2 PITX1 PKD2L2 PKMYT1 PLAAT2 PLBD1 PLCD1 PLD2 PLK1 PM20D1 PM20D2 PMCH PNMA6A POC1A POLQ PPP1R3B PPP1R3F PPP6R3 PRC1 PRELID2 PRKCE PRMT8 PRND PRR29 PRRT1 PSG5 PSG7 PSG8 PSMB2 PSMC5 PTCHD3 PTGR3 PTRH2 PTTG1 PVALB QDPR QRFPR RAB11A RACGAP1 RAD51 RAD51AP1 RAD54B RAD9A RAG1 RALA RANBP9 RAPGEF2 RAPGEF3 RAPGEFL1 RBM20 RBM44 RBP5 RBX1 RCCD1 RCE1 REEP4 REG3A RFC4 RFXANK RGS4 RGS9 RIBC2 RIMS1 RIPK4 RNF103-CHMP3 RNF151 RNFT2 RORB RPL17-C18orf32 RPS10-NUDT3 RPS6KA6 RPS6KB2 RRM2 RSPH1 RSPH3 RTKN2 RXFP2 RYR3 SAC3D1 SAPCD2 SAXO4 SAXO5 SBK1 SCN2A SCN2B SCRN2 SDS SEC14L3 SEC22C SEMA6D SERPINA4 SERPINA7 SETBP1 SEZ6 SFTPA1 SGK2 SGO1 SGO2 SHOC1 SIAE SIK3 SIKE1 SIX1 SKA3 SLC14A1 SLC16A11 SLC17A8 SLC18A1 SLC1A1 SLC22A11 SLC22A4 SLC25A12 SLC25A40 SLC26A5 SLC27A2 SLC2A2 SLC38A11 SLC4A8 SLC7A4 SLC9D1 SMAGP SMARCD2 SMC1B SMG9 SMIM17 SMIM23 SMNDC1 SNAPC5 SNN SNRPC SNRPN SNTN SNX25 SORBS2 SORCS3 SOX21 SOX4 SP7 SPACA9 SPAG6 SPANXA2 SPANXD SPATA9 SPC24 SPCS3 SPDL1 SPINK4 SPRR3 SPSB2 SPTBN2 SQLE SREBF1 SRR SSTR2 SSTR5 ST3GAL1 ST6GALNAC1 STARD3 STIL STK3 STMN1 STMP1 STOX1 STRADA STX17 STX1B SUB1 SULT6B1 SYNPO SYNPR SYT2 TACC3 TACR3 TAF11 TAF2 TAS2R4 TAT TBC1D22B TBC1D31 TBC1D8 TCAP TCEAL2 TCF19 TDG TDP1 TEAD2 TERB2 TEX12 TEX26 TGM4 TGOLN2 THAP4 THNSL2 TICRR TIMELESS TMA16 TMED8 TMEM107 TMEM132A TMEM132B TMEM144 TMEM217 TMEM220 TMEM231 TMEM236 TMEM240 TMEM47 TMEM59 TMEM81 TMEM91 TMF1 TMOD3 TMOD4 TMPO TMSB10 TMTC3 TNIP1 TOP2A TOP6BL TOPAZ1 TOR1AIP1 TPD52L1 TPPP TPX2 TRERF1 TRH TRIAP1 TRIM48 TRIM51 TRIM6-TRIM34 TROAP TRPC4 TSGA10 TSGA13 TSPOAP1 TSTD1 TTC12 TTC19 TTC21A TTK TTLL12 TUBA3D TUBB TVP23C-CDRT4 UBE2C UBE2D1 UBE2K UBE2N UBE2T UBQLN3 UBR3 UFL1 UFSP2 UMOD UPF3A UQCC2 UQCR10 USP15 USP9Y UVRAG VAMP2 VENTX VIPR2 VPS33A VPS37B VSIG10L VSTM1 VSX2 VTN VWA5A VWCE WASHC5 WDHD1 WDR76 WDR93 WFDC3 WIPI1 WNT16 WWOX XPA XRCC2 YTHDF1 YY2 ZC3H11D ZCCHC17 ZDHHC11B ZKSCAN5 ZMYND15 ZNF154 ZNF273 ZNF28 ZNF320 ZNF322 ZNF385B ZNF483 ZNF510 ZNF662 ZNF671 ZNF687 ZNF718 ZNF724 ZNF736 ZNF77 ZWILCH ZWINT

Column: 13058_2016_710_MOESM2_ESM.xlsx-TCGA_SC_Gene_M-ENSEMBL_Gene_ID
Genes (1618): AARS1 ABCC8 ABHD12B ABHD16A ABHD18 ABHD6 ACLY ACO2 ACOT12 ACOT7 ACP6 ACRV1 ACSM2A ACSM2B ACSS2 ACTR8 ADAM29 ADAM30 ADAM8 ADAMTS17 ADAP1 ADCK1 ADCY10 ADCY8 ADD3 ADGRF4 ADGRG5 ADGRG7 ADGRV1 ADM2 ADRB1 ADRB3 ADSS1 AFF2 AGRP AGT AIFM2 AIFM3 AK4 AKAP10 AKAP4 AKIRIN1 AKIRIN2 AKR1B15 ALDH16A1 ALDH3A2 ALDOC ALG8 ALKAL2 AMER2 AMHR2 ANGEL1 ANGPTL5 ANGPTL8 ANKRD22 ANKRD24 ANKS1A ANKS1B ANO10 ANTXR1 ANXA2R AP2A2 APEX2 APH1B APOBEC3H APOC3 APOH AQP6 AREG AREL1 ARFIP2 ARG2 ARGFX ARHGAP26 ARHGAP36 ARHGAP44 ARL15 ARL17A ARL5C ARMCX5 ARNT ARPC1A ARSH ASAH2 ASF1A ASF1B ASNSD1 ASPA ASPM ASTN2 ASXL3 ATAD2 ATF3 ATF4 ATOH8 ATP1B1 ATP5F1A ATP5F1E ATP6V0A4 ATP6V1E1 ATP6V1G3 ATP7B ATP9B ATPAF2 ATXN7L3B AUH AURKA AURKB AURKC AVIL AVP B4GALNT1 B9D1 BARHL1 BBS2 BBS5 BCAS2 BEGAIN BEND2 BEST1 BEX3 BIRC5 BLMH BLOC1S5 BMP5 BMPR1A BORA BRIP1 BRS3 BSPRY BSX BTBD1 BTBD2 BTD BTG2 BTNL3 BUB3 BZW2 C10orf120 C15orf40 C17orf107 C18orf32 C19orf33 C1D C1QTNF7 C1orf167 C1orf226 C1orf50 C1orf52 C20orf202 C21orf58 C22orf42 C4orf33 C5orf52 C6orf58 C8A C8orf74 C9 C9orf152 CA7 CABLES2 CACNA1E CACNA1G CACNA1I CACNB1 CACNB2 CACNB4 CACNG3 CALB1 CALCOCO2 CALHM1 CALHM2 CALHM3 CALN1 CAMP CAND1 CARNS1 CARS1 CASP9 CATSPERT CAV3 CBFB CBLN2 CBY2 CC2D2B CCDC117 CCDC141 CCDC157 CCDC158 CCDC179 CCDC28A CCDC38 CCDC54 CCDC78 CCDC81 CCDC89 CCDC9B CCK CCKAR CCL11 CCL2 CCL28 CCN3 CCNB1 CCNF CCR8 CCSER2 CCT2 CCT8 CCT8L2 CCZ1 CD22 CD300LD CD5L CD68 CDC14B CDC16 CDC20 CDC25C CDC37L1 CDC45 CDC50B CDC6 CDCA5 CDH1 CDH10 CDH18 CDH7 CDHR5 CDK1 CDRT4 CDSN CDT1 CDX1 CEACAM7 CEBPG CELSR2 CENPA CENPE CENPF CENPH CENPI CENPM CENPQ CENPU CEP250 CEP89 CERKL CFAP20 CFAP299 CFAP46 CFAP54 CFAP58 CFAP65 CFAP74 CFAP95 CFB CFDP1 CFHR5 CGB3 CGB5 CGB8 CGNL1 CHAC1 CHD7 CHID1 CHTF18 CHURC1-FNTB CIAO2A CIPC CIRBP CKAP2L CKLF CLC CLCN1 CLDN11 CLDN9 CLDND1 CLEC12B CLEC18A CLEC4D CLEC4M CLN8 CLRN1 CLRN3 CLSTN1 CMC4 CNDP1 CNDP2 CNGB3 CNIH3 CNKSR3 CNOT2 CNPPD1 CNPY1 CNTN4 COA3 COA6 COASY COCH COL28A1 COL2A1 COL9A3 COLQ COMMD3 COX10 COX17 COX7B CPA5 CPAP CPLX2 CPSF2 CPT2 CPXCR1 CRACDL CRB1 CRB2 CREB3L3 CRH CRMP1 CRTAM CRTC3 CRX CRY1 CRYBG2 CRYGD CSE1L CST1 CST2 CST6 CSTL1 CTAGE1 CTDSPL CTH CTSD CTTN CXCL2 CXCL3 CXCR4 CYFIP2 CYP19A1 CYP2A13 CYP2A6 CYP2A7 CYP2C18 CYP2E1 CYP3A5 CYP4F22 CYTL1 DBF4 DCAF12L1 DCANP1 DCDC2C DCK DCTN6 DDAH1 DDIT4L DDX24 DEDD2 DEFA4 DEFB105A DEFB119 DEFB135 DEGS2 DEPDC1 DERL1 DGCR8 DGKG DHRS2 DHRS7B DHRS9 DIAPH3 DICER1 DIPK1C DLG3 DLX2 DMP1 DMRTA1 DNAAF10 DNAAF4 DNAAF6 DNAAF8 DNAI2 DNAJB8 DNAJC1 DNAJC25 DNAJC4 DNAJC5B DNMT3L DPEP1 DPM1 DPP6 DRC11 DRC2 DRC3 DRD3 DRG2 DSCC1 DSEL DUSP15 DUSP4 DYNLRB1 DYNLT2 DYSF E2F1 E2F2 E2F7 E2F8 E4F1 EBP ECHDC1 ECHDC2 ECM1 EDC3 EDDM3B EEF2KMT EFCAB3 EFHB EFL1 EFNA3 EGF EGFLAM EGR3 EHBP1L1 EIF2S3B EIF3H EIF4E2 ELAC1 ELP2 ELSPBP1 EMB ENDOV ENO1 ENOPH1 ENOX2 ENPP3 ENPP5 ENTPD4 ENTREP2 EPHA4 EPHA8 EPN2 EPO EPPIN ERAS ERBB4 ERCC6L ERLIN2 ERVFRD-1 ESPL1 ESPNL ETV5 EVA1C EVI5 EWSR1 EXO1 F2 FAABTP FABP1 FABP3 FADD FAIM FAM111B FAM131C FAM153A FAM163A FAM170A FAM177B FAM216B FAM47B FAM47E-STBD1 FAM86B2 FAM90A26 FARS2 FBLN7 FBXL13 FBXL18 FBXO15 FBXO36 FDXACB1 FECH FEZF2 FFAR1 FFAR2 FGF3 FGF4 FGF8 FHL2 FIRRM FJX1 FKBP1A FLG FLT3 FMN2 FMO3 FNTB FOCAD FOXR1 FRG1 FRMD4B FTH1 FTMT FUCA1 FYB2 FZD8 G6PC1 GAA GABARAPL2 GABPA GABRG3 GAGE12H GALC GAMT GARS1 GBP3 GBP6 GCG GCKR GCM2 GDF15 GEMIN5 GEN1 GFY GGACT GHITM GINS1 GINS2 GJB7 GJE1 GK2 GKN1 GLCE GLS GLYATL2 GNAZ GNB1 GNG10 GNG13 GNGT1 GOLT1A GOSR2 GOT1 GOT2 GP2 GPC5 GPHN GPR101 GPR139 GPR155 GPR158 GPR19 GPR42 GPR78 GPR88 GPRC5C GREB1L GRIA1 GRIK4 GRIP2 GRK4 GRK7 GSC2 GSE1 GSKIP GSTA2 GSTM1 GSTM2 GSTM4 GSTM5 GSTT2B GSTZ1 GSX2 GTF3A GTSE1 GXYLT1 H1-1 H1-10 H1-3 H2AC11 H2AC21 H2AC25 H2AC7 H2AX H2AZ1 H2BC11 HABP4 HACD2 HACL2 HAGHL HAPLN2 HBE1 HBG2 HCCS HDAC3 HDGFL1 HDHD2 HDHD3 HDX HEMGN HEMK2 HERPUD1 HEXIM1 HHATL HIPK4 HJURP HKDC1 HLA-DQB1 HM13 HMGB2 HMGB3 HMMR HMX1 HNRNPA3 HNRNPCL1 HNRNPCL4 HOATZ HOPX HOXC11 HOXC6 HRNR HS3ST3B1 HSD17B1 HSFX1 HSPA1B HSPA2 HSPB8 HSPD1 HTR1A HTR1B HTR4 HYI HYOU1 IBSP ICE2 IDI1 IFFO2 IFITM10 IFNA1 IFNA8 IGFBP5 IGFBP7 IGFL1 IGFL4 IHH IL13 IL22RA2 IL25 IL9R INHBE INPP5A INS-IGF2 INSIG1 INSL5 INSM2 INSRR INSYN2A INTS14 INTS2 IQGAP3 IQSEC2 IRF3 IRX2 ISCA2 ISCU ISM2 ITGA11 ITGB1BP2 ITLN1 IVL IZUMO4 JAK1 JAKMIP3 JOSD1 KBTBD11 KBTBD2 KCNA6 KCNC1 KCNH1 KCNH3 KCNH4 KCNH5 KCNH7 KCNJ11 KCNK12 KCNK5 KCNQ2 KCNRG KCNU1 KCTD16 KCTD21 KIAA0319 KIAA0319L KIAA1328 KICS2 KIF11 KIF13B KIF23 KIF2C KIF3C KIF4A KIF7 KLC1 KLHL11 KLHL21 KLHL31 KLRF2 KNTC1 KREMEN2 KRT222 KRT25 KRT32 KRT33A KRT75 KRT80 KRTAP1-1 KRTAP10-1 KRTAP10-6 KRTAP2-3 KRTAP3-2 KRTAP4-4 KRTAP5-7 KRTAP8-1 L1CAM LAMA5 LAMP2 LAMP5 LAS1L LAYN LCE3A LCN9 LCT LDLRAD4 LEFTY1 LELP1 LGALS13 LGALS4 LGI3 LGR4 LIAT1 LIG1 LILRA2 LIN28A LINS1 LIPN LMAN1 LMNB1 LMTK1 LPL LRCH3 LRFN2 LRIG1 LRP2 LRRC37A2 LRRC40 LRRC66 LRRN1 LRRN2 LRRN3 LRRTM3 LSAMP LSS LTA4H LTB4R2 LTC4S LURAP1L LY6H LYNX1 LYSET MACROD2 MAD2L1 MAG MAGED4B MAGT1 MAL2 MALRD1 MAP2K4 MAP2K5 MAP3K1 MAP3K15 MAP3K19 MAP3K8 MAPK15 MAPK1IP1L MAPK4 MAPK7 MAPK8 MARCHF3 MARCHF8 MARS1 MC1R MC3R MCM2 MCM3AP MCM4 MCM6 MCM8 MCPH1 MEPCE MEPE MESD METTL14 METTL16 METTL18 METTL2A MFAP5 MGAT4D MIA3 MICU3 MID1IP1 MIEF2 MIOX MISO1 MLXIPL MMP11 MNX1 MOCS3 MON1A MON1B MPC2 MPI MR1 MRGBP MROH2B MROH9 MRPS6 MS4A7 MSMO1 MT1G MTHFR MTTP MUC6 MUC7 MVD MXD1 MYBL1 MYBL2 MYD88 MYH15 MYH7B MYL10 MYLIP MYO3A MYO5B MYOC MYOG MYOT MYOZ2 MYRFL MYZAP NADK NAGLU NAIF1 NAT16 NBEA NCAM2 NCAPG NCAPH NCBP3 NCDN NCOA3 NCR2 NDC80 NDE1 NDRG3 NEDD9 NEFH NEIL2 NEK2 NELFCD NEMP1 NEURL1B NEUROG2 NEXN NGLY1 NKD1 NKRF NKX2-6 NKX3-1 NKX6-1 NLGN1 NLRP14 NLRP6 NME5 NME7 NMRK2 NOAZFP NONO NOX1 NPFFR2 NPHS2 NPIPA5 NPIPA9 NPIPB2 NPIPB6 NPIPB9 NPY NQO2 NR1H3 NR1H4 NR2F2 NRIP1 NSF NT5C1A NTF3 NTRK1 NTS NUDT12 NUDT21 NUDT3 NUDT9 NUP107 NUP58 NUP93 NUSAP1 NUTF2 NXPH1 OGA OGFOD1 OLFM1 OMP OOSP2 OPN1SW OPRPN OR10A4 OR10G2 OR10G4 OR10G7 OR10G8 OR10Q1 OR10R2 OR11A1 OR11H12 OR13C9 OR13D1 OR14A2 OR14I1 OR14K1 OR1L1 OR2A2 OR2A4 OR2AE1 OR2AT4 OR2B11 OR2B6 OR2C1 OR2G6 OR2L3 OR2L5 OR2M4 OR2T33 OR2T4 OR4A5 OR4N2 OR4N4 OR51V1 OR52B6 OR52D1 OR52H1 OR52K1 OR52K2 OR52W1 OR5AN1 OR5H15 OR6C2 OR6J1 OR6S1 OR6Y1 OR7A5 OR8D4 OR9K2 OR9Q1 ORC6 OSBPL10 OSBPL2 OSCP1 OSTF1 P3R3URF PADI3 PADI4 PAGE1 PAGE4 PAGE5 PANK4 PANX2 PAPLN PAQR4 PARN PARP11 PARP3 PATJ PAX9 PCDH11Y PCDHA3 PCDHA7 PCDHB9 PCDHGC4 PCDHGC5 PCNA PCNT PCSK4 PCSK6 PCYOX1L PDCD4 PDE3A PDE6A PDE6B PDE6H PDE7A PDHA2 PDZK1 PDZRN3 PEA15 PEBP4 PEDS1 PEX11B PFKFB1 PFN3 PGA4 PGK1 PGK2 PGLYRP2 PGM3 PHEX PHF13 PHF5A PHGR1 PHYHD1 PIEZO1 PIGH PIGN PIGP PIGS PIR PKHD1 PKMYT1 PLA2G4E PLAAT2 PLCD1 PLEC PLEKHA7 PLEKHM1 PLEKHS1 PLK1 PLP2 PLPBP PLPP5 PNLIPRP3 POLA1 POLB POLE4 POLQ POLR2J2 POLR3GL POLR3H POMT1 POMT2 POP1 POPDC2 POTEG POU1F1 PPA2 PPARG PPEF1 PPFIA1 PPIA PPM1D PPP1R13B PPP1R21 PPP1R27 PPP1R3B PPP2R2A PPP2R2C PPP2R5C PRCP PRDM14 PRELID3A PRELID3B PRICKLE3 PRL PRM2 PRMT9 PROC PRPF4 PRPSAP2 PRR11 PRR12 PRR19 PRR22 PRR23A PRR23C PRR35 PRRT2 PRX PSG1 PSG2 PSG6 PSMD10 PSME3 PSME3IP1 PSORS1C1 PSPN PTCD2 PTCHD3 PTF1A PTGR3 PTMA PTP4A1 PTP4A3 PTPN5 PTPRN2 PTTG1 PVR PXMP2 PYGL PYY R3HDM4 RAB11FIP1 RAB14 RAB21 RAB22A RAB29 RAB40A RAB41 RAB5C RAB7A RABGAP1L RACGAP1 RAD21 RAD51 RAD54B RAE1 RANBP17 RARG RASGRF1 RASSF3 RAVER2 RBFA RBFOX1 RBL1 RBM20 RBPMS RCC2 RCOR1 RDH8 RECQL4 REG3A RETN RFWD3 RGPD3 RGPD6 RHBDD2 RHEB RHEBL1 RHOBTB1 RHOXF2 RIBC2 RIC3 RIIAD1 RIMBP3C RMI2 RNASE4 RNF103-CHMP3 RNF114 RNF144B RNF17 RNF180 RNF212 RNF223 RNF6 RP1 RPE65 RPEL1 RPL17-C18orf32 RPS27L RPS6KA6 RRAS2 RRM2 RSPH10B RSPH14 RTCA RTEL1 RTF2 RTL10 RTL3 RTN1 RTN4RL2 S100G S100P SACK1H SALL1 SALL3 SAP18 SARAF SARDH SAXO1 SBF1 SCAMP4 SCAMP5 SCGN SCHIP1 SCN2A SCN8A SCNN1G SCO1 SCRIB SCUBE1 SDC3 SEC61G SEL1L SEPTIN12 SEPTIN3 SERPINA9 SERPINI1 SESTD1 SETD3 SETD6 SGCB SGCZ SGO2 SGPP1 SGSH SH2D1B SHBG SHCBP1 SHISA3 SHMT2 SHPK SIGLEC15 SIK3 SIPA1L2 SIRT3 SIRT5 SIX6 SKA2 SKA3 SLC10A2 SLC13A1 SLC13A2 SLC14A1 SLC15A2 SLC16A9 SLC17A8 SLC18A1 SLC1A1 SLC1A5 SLC22A10 SLC22A14 SLC22A15 SLC22A25 SLC23A3 SLC25A26 SLC25A43 SLC25A47 SLC25A5 SLC26A2 SLC26A5 SLC27A1 SLC30A2 SLC33A1 SLC34A1 SLC35B3 SLC35F2 SLC35G3 SLC35G6 SLC36A3 SLC38A11 SLC39A3 SLC39A6 SLC43A1 SLC46A3 SLC49A3 SLC4A9 SLC5A11 SLC5A5 SLC5A8 SLC6A12 SLC6A15 SLC6A3 SLC6A6 SLC6A7 SLC6A9 SLC7A8 SLC8B1 SLC9A4 SLCO1C1 SLFN14 SLITRK3 SLURP1 SLX4IP SMAD4 SMAD7 SMC4 SMCO1 SMPD1 SNTN SNU13 SNW1 SNX7 SOX7 SP7 SPACA9 SPACDR SPAG11A SPAG16 SPATA2 SPATA25 SPATA4 SPATA45 SPATA6L SPATA7 SPC24 SPDYC SPECC1 SPEM1 SPESP1 SPMIP10 SPMIP9 SPOCK3 SPP1 SPRR2B SREBF2 SRP72 SRPX2 SRSF10 SS18L1 SSR3 SSRP1 SSTR4 SSUH2 SSX5 ST6GALNAC4 STAMBP STAT3 STK32B STK39 STOM STRADB STUM STX18 SUB1 SUGT1 SULT1A4 SULT2A1 SULT6B1 SV2C SYAP1 SYCE1 SYN3 SYNCRIP SYNGR3 SYPL2 SYT2 SYT3 SYT5 TAC1 TACC3 TANGO2 TARS3 TAS1R2 TAS2R19 TAS2R39 TATDN3 TBC1D15 TBC1D24 TBC1D28 TBK1 TBL1Y TC2N TCEANC TCERG1L TCFL5 TCL1B TCN1 TDRD1 TDRD12 TDRD5 TDRP TEKT5 TENM3 TERF2IP TEX13B TEX55 TF TFAP2B TFAP4 TFF1 TFF3 TFPI2 TGFBR3L TGIF2LX TGM4 TGM7 THAP2 THEM6 THSD7B TIGAR TIGD4 TIMELESS TIMM8A TLCD4-RWDD3 TMC2 TMC7 TMCC1 TMEM101 TMEM106A TMEM106C TMEM11 TMEM145 TMEM156 TMEM170A TMEM170B TMEM208 TMEM215 TMEM236 TMEM239 TMEM263 TMEM268 TMEM39A TMEM81 TMEM89 TMEM8B TMOD4 TMPRSS11D TMPRSS3 TNFRSF10C TNIP1 TNP2 TOMM20L TONSL TOP2A TOP3A TOPBP1 TOX4 TPH2 TPM2 TPMT TPPP3 TPX2 TRADD TRAM1L1 TRAPPC9 TRDN TRHR TRIM14 TRIM3 TRIM49B TRIM59 TRIM61 TRIM64B TRIM72 TRIP6 TRMO TRMT2B TRMT44 TRMT5 TRMT6 TRMT9B TRNP1 TROAP TRPC4AP TRPM2 TSC22D1 TSGA10 TSKU TSPAN10 TSPAN14 TSPAN16 TSPAN5 TSSK2 TTBK1 TTC19 TTC33 TTI1 TTLL8 TUBA1A TUBA1B TUBA1C TUBG2 TULP2 TVP23B TVP23C TVP23C-CDRT4 TXLNA TXNL1 UBC UBE2C UBE2F UBE2U UBE2V1 UBE2V2 UBL7 UCN3 UFD1 UFM1 UGT1A10 UGT2B28 UGT3A1 ULBP2 ULK2 UMOD UNC13C UPB1 UPF3A UPRT UQCRC2 USF2 USH1C USP10 USP17L7 USP22 USP26 USP29 USP3 USP35 USP43 UTP23 VAPB VDAC2 VEPH1 VHLL VIPR1 VPS33B VPS37D VSIG10L VSIG8 VSTM1 VWA5A WDR20 WDR7 WDR88 WDR91 WDR93 WDR97 WFDC1 WFDC3 WFIKKN2 WHAMM WNK4 WNT11 WNT8A WRN WSCD2 WWC3 WWOX XAGE3 XKR3 XKR6 XPOT XRCC4 XRRA1 YARS1 YEATS4 YLPM1 YY2 ZBED2 ZC3H18 ZCWPW2 ZDHHC5 ZFAND4 ZFC3H1 ZFP2 ZFP36L1 ZFP41 ZFP64 ZFP69 ZFYVE21 ZFYVE9 ZKSCAN7 ZMIZ1 ZMYM3 ZMYND11 ZMYND8 ZNF107 ZNF18 ZNF236 ZNF239 ZNF250 ZNF266 ZNF274 ZNF280A ZNF287 ZNF341 ZNF343 ZNF385B ZNF415 ZNF418 ZNF442 ZNF485 ZNF491 ZNF492 ZNF506 ZNF516 ZNF540 ZNF549 ZNF623 ZNF626 ZNF660 ZNF665 ZNF679 ZNF684 ZNF697 ZNF7 ZNF705A ZNF705G ZNF707 ZNF716 ZNF729 ZNF804A ZNF839 ZNF843 ZNF98 ZNF99 ZNRF1 ZNRF3 ZSCAN10 ZSCAN31 ZSCAN4 ZSWIM7
